Paper: PMC13487967
Gene lists read by software from the paper's tables and supplementary files (Rummagene). Names were converted to human gene symbols, whatever the organism studied; row order is not kept.

Column: 13073_2026_1712_MOESM4_ESM.xlsx-5_DT_d25n_v_d25hn-Symbol
Genes (662): LRMDA GPAT3 FAM181B PRICKLE1 CD72 IQCJ-SCHIP1 FGF8 CASP3 PIK3R1 CPAMD8 IFT172 SERPINA1 GRM8 CLDN1 NR4A1 MYO16 C1orf146 LMCD1 TPM4 FGF13 NHERF1 HRAS TMEM52B ADRA1A OVCH2 LRRTM1 THSD7B CDH3 CCN2 CFAP54 SPINDOC RAPGEF3 PAG1 ITGB6 TSSK6 AKR1B1 FUT8 SYNJ2 RAB3A RETREG1 NEUROD1 TNFRSF1A LRCOL1 KCNT2 ZER1 TSPAN13 PCDH20 SPAG1 SLC44A3 TNFAIP3 NPNT THAP2 SLCO2A1 DST RHOU CACNA1C ACRV1 LIPC HECW1 EGR2 NFKBIZ CORO1C RND3 C6orf52 FOSL2 ABHD11 DDIT4 SPINK1 NLGN1 TMEM156 SRF ELL2 NFIB ETS1 TMEM132D NALF1 ZFP36 RCAN1 LIFR VAX2 NXPH4 RPGRIP1 SOD2 NPHS1 LDLR MVP COMMD9 PARP9 DIO1 PROX1 F3 CA2 TNFSF10 TPM1 STAT1 CXCL16 NR2E3 PTX3 LOXL1 BICDL1 CLEC18A GCNT4 CHI3L2 NAMPT RBFOX3 CSF3R TMEM178B RGS7BP SPARC CALD1 BCAT1 NFKBIA LHFPL6 MFSD2B CASP4 EGR3 ANKRD6 SAT1 RIPPLY1 HEY1 UBD EFNA1 SETDB2 DUOX1 FST UGT2B7 SH3GL3 RIT2 RELB LYPD6B CFTR VWA1 LACC1 TXNL4B KLHL31 C22orf31 FAM178B BARX2 ACSL4 LIMCH1 IPCEF1 HTR1E LRP4 MFNG TNFRSF10B CA4 GUCY2C SAA2 PTN NCOA7 TFPI TANC2 IPO4 AVP TRPC6 PDLIM5 PCDHB12 LIMA1 FAM149A ADAMTS1 PLPPR3 P2RY12 CTSS SYT6 KLK8 OSR2 NRG1 VASN TUBB3 PLA2G6 PLPPR1 LEMD1 CWH43 SCN9A PLAT C4orf54 STOM PSMA8 PPFIBP1 NUAK2 SAMD4A ADAMTSL4 VAT1L PHEX PLEKHA4 SORBS1 ASIC1 CNIH3 GBP3 CYP2C8 KLHL29 VMP1 FRY S100A11 SLITRK6 DAB2 NIBAN1 ZNF66 SHISA9 LEF1 SMIM31 SBSPON EEIG2 ZBTB12 BCL6 EHF SERPINB7 SGPP2 TUB TSPEAR TIMP3 H2BC17 POLD4 LRRC3B SLC6A13 ALOX5 C1QTNF4 WNT10A SERPINE2 SCUBE3 ZNF497 IL4I1 DNAH12 PIEZO1 CERS3 EFCAB12 ICAM1 AJAP1 PAPPA RTKN PHLDA1 NR1H4 BTG2 ZNF732 ARPC1B USP18 EIF2AK3 CAVIN2 IGFLR1 KCNMB1 AMH SERPINB1 SBF1 SCRN1 HAS2 JDP2 CYP19A1 NTSR1 CRPPA LRRC31 TNIK WIPF3 CD274 RUBCNL AZU1 ATF3 LCN2 ST3GAL1 CHST7 SLC39A8 HTATIP2 IL6ST APOL6 CNN1 CRYAB EPHA8 ZC3H12A ARHGEF10L BIRC3 IRAK2 BCL3 TSPAN1 DUSP5 CIART SMOC1 TENT5B WDR54 SLC47A1 ZNF573 ZNF544 ITGA8 CASP10 SEMA3D CCBE1 KLF6 NDST3 SLC27A6 CALCR FXYD1 DAPP1 TMEM171 CCN1 PCDH9 CXCL5 RASSF10 SFN KIFC3 SYNM NTNG2 CTNNA2 CXCR4 MAP3K5 S100A10 EXOC1L GDNF ELMO1 CDCP1 IKBKE HOXD13 SPRY1 GABRB3 LGALS3 RERG ASTN2 THBS1 CR1L MICAL3 CHI3L1 EPCIP PHYHIPL LBP PTPN7 CIMAP3 TNNI3 FGF1 TACC1 FANK1 GRIN2B CD40 EDN1 ANK1 CLIC5 ST14 HOXA11 SNCAIP ETV4 FXYD2 MICAL2 CREB5 BMP7 NPAS2 CYB5R2 LAMB3 STAT3 FILIP1L PIK3C2G KCNK17 LRP1B ACTN4 PTH2R HSD11B2 LMO1 ARMC3 NPR1 DNAJC5B GYS2 MUC1 SNX31 CFB CAV1 KAZN LPIN3 HIPK4 TP53BP2 ABCB1 SHISA8 PCSK1 TAPBP MIDEAS CYP1B1 WFDC2 OSMR IER3 TMEM106C A3GALT2 RASGEF1B PASK SLC35F1 ACTN3 RBM24 DNAH11 OTUD7A DSCAML1 LMO3 LRG1 NR4A3 PDE5A C1QTNF3 SLIT3 HKDC1 EDNRB HLA-B DKK1 SPP1 ADGRF1 CLDN10 SPATS2L PTGDS GSN AMBP ITPR3 ENPP3 ERG PELI2 NMI POLR2J2 NAGS SAA1 ORMDL3 EDN3 IFITM3 ODAD3 RAB39A ABCA7 HES5 LTB MTR PDGFA SGMS2 AMOTL2 UNCX CLDN5 RARB NPFFR2 OXGR1 ZNF221 ARAP2 XKR4 PCP4 RARRES2 LRRTM2 ACTN1 IRF1 TACC2 DACH2 CXCL1 MTSS2 AK5 S1PR1 LRCH2 CEMIP2 SQSTM1 SP100 BTNL2 KCNIP4 SLPI ADGRG6 SLC51B ARHGDIB GLS TCIM ZBTB7C ERP27 PDE11A MCL1 CDH4 TMEM74 SLC34A2 MT3 OPTN HDAC9 NCOR2 TTC32 CALCA EBF1 NT5C3A SALL4 SGK1 LMO2 CA12 TUBA8 RGS5 PHF23 LRP11 WNK4 RELN ANO9 RAB37 TEAD4 ANXA3 ANXA1 ZNF536 TNF SLC16A12 COX4I2 TAGLN2 RHEX TRIM21 GJA1 MAFF HSD17B14 CRYM FXN ZNF883 GBP1 ELOVL5 RAB3IL1 S100A6 SQOR MYH9 MSRB3 GNG4 C1R ELF3 GALE MAP3K15 ALDOC MYO9B TAP1 BIK NKX6-2 VGLL1 STAP2 FANCB EGFL6 BLACAT1 TMEM200A IFIH1 GABRQ S100A9 KIAA1549L KCNK3 PDZK1IP1 PAPPA2 NMRK2 TMEM200B ENO2 SNX10 SPOCK1 IL32 SMN1 LGI1 SORCS1 STARD6 MATK OTUD3 GDPGP1 FKBP9 KCNB2 REL DNAJC6 PKD1L1 ARHGEF38 SNAP25 SERPINB8 ITGB8 SOX6 ANXA2 AGTRAP SYCP2L BICC1 CDH6 ZC3H6 C3 ANKRD1 DLGAP1 ATP12A DCC C5AR1 REPS2 RHBDF2 ADAT2 NEXMIF STMN4 CLEC18B GDF15 BRINP3 HOMER1 TNNT1 SMIM24 TEX48 CEBPB RIOK3 HCFC1R1 SERPING1 PALLD BST2 VCL CAPN13 HIF1A SLC22A23 BMP2 CFI MSR1 TNIP1 FAS TMEM265 DPPA4 A4GALT AMACR CXCL3 LIF PLEKHB1 PPFIA4 YPEL4 IRAK3 PNOC TMEM200C CXCL17 TNIP3 CDH9 EBI3 ALPK2 DEGS1 LYN S100A1 MYO5B ZNF547 RUNX1 SNTG1 MYH7B TXNIP NKRF SLCO3A1 BCL2L1 DDB2 COXFA4L2 SAMD5 KYNU SPSB1 MYO3A WASF3 PCLO MMP7 IFI16 CACNG5 PHLDA2 HTRA1 CRACR2B TBX15 CDKN2B SPTBN5 INSIG1 COX8C STC1 CXCL2 C11orf96 COL4A4 ALX4 H1-1 NKAPL PDK1 CFAP299 TMSB15A CCL20 ME3 RIPK2 GBP2 FHAD1 GPX3 ANKRD18B CXCL6 PRKCD ACOX2 FES COL7A1 PPEF1 RASSF4 IL1R1 VEGFA SH3RF2 ZNF385C

Column: 13073_2026_1712_MOESM4_ESM.xlsx-12_PT_d20n_v_d20h-Symbol
Genes (1351): WFDC2 TIMP3 PPP1R9A HDAC2 CSDE1 DPH6 HOXB2 ANKUB1 ZKSCAN1 RPLP2 EXOC4 DENND1A MORC3 GPAT3 OSBPL9 CELF2 RPL7A RHEB C1orf21 TSC22D1 SYT16 NAMPT YPEL5 TRIM60 SLIT2 WTAP TTC22 ASIP MEF2A PRLR DNTTIP1 CHRNA4 ANKRD11 FAM193B WSB1 NDRG1 RNF145 ELP5 LHFPL3 DYRK1A SEC23A NCKIPSD ZMAT4 FANCL ZNF26 RNF7 IMPDH2 SWAP70 TSC1 P4HA1 ASRGL1 TBC1D5 TES GPCPD1 PSAP LAMC1 ALKBH7 RPL11 PRMT7 RAD50 SNX3 JUN FEM1C SLC22A5 FZD1 SLC5A11 PDS5B KLF2 ATP5MC2 NRG3 SMG7 LIFR PZP CALCR PREB TNFSF9 MRPL17 EIF3D SRP54 ZNF292 SAMD12 LRRC8C PGAM1 RELN YOD1 GALNT10 RCBTB2 NSA2 LRP6 RCHY1 TCEAL9 NFRKB USP3 H1-10 TIAL1 PTGR1 PKHD1 ZFPL1 TRMT112 SUMF1 HMGA1 SYN3 NXN CEACAM1 PJA2 DUSP6 EIF4A2 FTL PPP1R15A SLC35A4 AURKA HMG20A EBPL SERPINB9 SLC25A36 IFT80 A1BG RAD51D RPF2 SOWAHB KIAA0825 ACIN1 RDH10 MKLN1 SRRM2 CACNA2D1 MAP2K5 TNS1 DAPK3 WASHC3 RPL32 IARS1 TFPI2 DOK6 PPP1R13L RPS19BP1 FAR1 ZNF143 MROH8 HSPA9 MED17 TMEM259 EFCAB7 FXR1 RPS27 LIMA1 SNRPA1 RPL10A ALG14 IL32 FGD4 MOCS3 MMADHC DHX9 LYPLAL1 SGPP1 ALDOC FREM2 PTP4A1 MXI1 SMARCAL1 AMOTL2 GCLM KCNH7 BMP7 CREBRF UGCG RPL36AL ZSCAN5A TC2N SNX2 BRMS1L KRT18 VMA21 ALDOA DTD2 RNF149 CDK17 INO80 MYH10 GDF15 LGALS1 PTAR1 FRY CHD1 BAG4 EFNA3 PLIN2 ZNF207 HAVCR2 CNIH3 RNMT RIN2 RPS25 SEMA5A ANXA2 TOP2B TPD52 SELENOI PSMA1 RBIS THAP6 EIF1B ZNF852 RPL19 RNF34 PDE6B NR4A1 SEC16B CYP51A1 ATF4 PPDPF DAB1 KLHL1 EBP ZNG1F USP6NL PAM RPL34 NEK5 RPSA ACOT1 IQANK1 NFATC2IP PDK3 SMYD3 GRIK2 MEPCE MTMR8 MAGI2 STYXL1 SLC25A42 BCAM DDIT4 COX20 SLC26A2 GMCL1 KCTD1 COPS4 SPTBN4 WDR77 SUPV3L1 HS2ST1 CARHSP1 HIBADH TMEM219 ADM CCDC126 RPL24 QKI LRMDA RNF139 PRELID2 MAGEF1 GPR135 TMEM258 PRRC1 HOXA9 MT1H ARID4B MRPL32 GADD45GIP1 CCNT2 S100A10 COLEC10 ID4 PRDX4 PAXX UNC119B NFAT5 POLR2H ZDHHC13 KCNJ15 SPIDR RASSF7 FAM162A TTYH1 ZNF268 AHI1 TET3 GLYATL1 EFEMP1 ATP6V0A1 BUD31 RAD21 P3H3 PPP1CC SFXN1 WDR55 SERINC1 RPL39 ADAM9 PRR12 SLC38A2 RABL2A ZNF362 TKT CRYAB FUBP1 BNIP1 EHBP1 PCBD2 SUGCT LRRTM4 BRWD1 FHIT ERCC1 SAT1 RPS14 C16orf96 MTMR10 ANKS1B SUCNR1 SGMS1 ENOSF1 RPL23A TMEFF1 FAHD1 RIOK3 BCAS3 AKTIP CBR4 SEMA3C CPLANE1 CD69 SATB2 PIEZO2 ATP7B CA12 BNIP3L RLF BBOF1 TMEM38B MORN1 SLC16A3 SLC7A1 PDE3B TOMM7 UBE2L3 UBE2C NELFA PPP2R2A ENPEP TFPI USP9X AARS1 ADGRL3 RPS24 TAF9B ZNF785 KHDRBS2 RPL36A CDC73 RPS19 CCND2 RIPK4 TFG SPAG16 NUDT21 MT-ND3 HOXC10 CFAP70 LATS2 ROMO1 H3-3B SLC2A1 WDR48 ADAMTS3 MED6 BOC CC2D2B MED10 MB21D2 SEMA4D SLC3A2 REPS2 DHRS13 PSMB5 HFM1 RPS10 NCOA5 SSBP2 HSP90AB1 ATP13A3 RPL27 CCDC8 INVS OGA RAB30 ACP2 SREBF2 SAFB2 ELL2 RPS8 IGFBP2 NRG1 THRB RPS28 SRSF10 PILRA TMPRSS11A HNRNPAB TMCO4 METTL26 FBN2 RPL31 MRPS27 RPS23 RPS6KA6 TPI1 SLC29A4 C10orf143 RPL28 COXFA4L2 ERRFI1 FUT9 BBC3 NPNT GADD45B GDAP1 MYRIP KLRK1 GAREM1 ARF6 NFIL3 DEPP1 SPHK2 CFAP43 EVC2 GRM5 CCDC68 RAD51B AFF1 MIMS1 AMD1 PRKCH NDST4 FXYD1 PRKACB UHRF2 CRYBB2 EGR1 FGF1 PLEKHA2 NAALADL2 SYTL2 BAG3 EPB41L2 MATN1 DTNA FGF13 NUP153 HLA-DQB1 AP2S1 MTF2 NPEPPS ARNT2 RPL12 ZNF724 NARF CDC14A SESN3 HK2 NAB2 SQLE MAP3K8 TMEM183A CDH9 SIRT5 FOXJ3 DHCR7 MSRB1 UQCRH TAF1D LCA5 STC1 SP2 GNA13 RPL36 PRMT3 PIK3C3 TMSB10 TPT1 RPL7 CWC15 STAM YTHDC2 TNFRSF12A EIF4H RPS18 YES1 USP48 ICMT PAWR PRRX1 CNOT1 EIF1 CIART TSHZ2 PBX1 ZNF684 BTAF1 BCLAF1 PREPL RPS26 HBS1L MT-ND1 SDAD1 ZBTB7C UNC79 FAM13B MAP4K4 FBXL17 S100PBP IMMP2L SLC35E3 FNBP4 TINAG PRKDC EIF3E IFI30 FANCC PLEKHA4 WDR33 MSH2 GPR107 FLCN PDP2 SLC5A8 TBC1D10A MACROD2 CORO1C CCNG2 VPS50 CCDC191 AK2 CHD2 MYRFL SEPTIN7 VDAC2 ZNF385B NUP54 CD2AP PFKFB3 HMGB2 ZNF326 H2BC5 TMEM44 RALYL ETS2 FOXK1 STK3 PHF8 ZNF429 GOLT1B ANKRD37 MMAA ZHX3 LRRC39 INPP4A GALK2 PDK1 ATF6 DNAI4 PTH2R ZCWPW2 NDE1 FABP3 SERPINI1 RBM39 IL3RA ZNF599 ZC3H12C ARHGEF3 ASB18 RBMS2 CWF19L2 TTC8 ATP8B4 DHRS7B EEF1D MVD ADHFE1 PLPP3 USHBP1 TCAIM TBC1D20 EIF4E2 RFFL RSL24D1 SMG1 POFUT3 TMEM117 DRC1 ARHGAP6 GUF1 PRSS23 KIF21A CREM CUBN SPATA20 DNAJB4 MAPK10 PLCH1 DDT DPYS PSMC6 MAP4K5 DRC8 LRRK2 LMO7 FMR1 G3BP2 SLC37A1 ADAMTS16 INSIG1 SMIM7 FOCAD HS3ST5 LBX2 TMEM272 FIGN MAP1LC3B VKORC1 HES4 ADCY2 DPYD NOP58 CACYBP XPNPEP3 LIAT1 TRAPPC9 FREM1 NPAS3 MICAL2 RNF181 RABGAP1L UTRN RAD23B LIAS IST1 RPS12 RPL38 CXADR ANO3 ZDHHC14 MT-CYB ABCF2 NEU1 KIF5B SPTSSA RSL1D1 GATM CKB NUAK2 TAF9 NEFM CFAP221 SAT2 KLHDC1 RYK NT5DC1 VAPA ARV1 GPBP1 ARLN GABARAP MT1G ACTG1 SDCCAG8 PLPP6 SLC27A6 EXOSC8 PRKN UBC ASNS MGLL PPM1D RHBDL3 PHLDA2 HMGCS1 CRABP2 H2AC25 SLC4A4 PIGBOS1 SLC22A23 NDUFAF1 KAT2B CBX4 DHX15 ZNF140 SPOPL PRDX6 ZNRF1 SENP6 KRT19 GPD1 XPO1 MANBA SKIL WASF2 EIF2AK3 VPS13D LMAN2L SNAPC1 SLC39A14 CBLB SARM1 GAPDH IDI1 SYF2 PSMD1 RPS21 POLI SNX1 LPXN TMX1 TRIB3 ORC4 ZBTB20 ZNF564 TRPV4 ABHD17C TRHDE P4HA3 LMTK2 RPL14 MAML2 AFF4 ALKBH5 NDST2 VEGFA SEC24D MT1E STK33 CFAP298 TEP1 CXCR4 CELF1 RPLP1 EIF4EBP1 ZFAND5 CCDC148 RPL41 RSRC1 ACYP2 SOX5 RPS15 TSFM MYLIP GRAMD2B SLC6A8 SDCBP ABCB4 ZNF718 RPS15A DIAPH3 ZNF704 ZNF124 STAU2 GVQW3 SMIM26 CDR2 MAN1C1 WDR27 ZFP2 IVNS1ABP MORF4L1 CACNB4 CDC27 AHNAK PIAS4 CDKN1A RPS2 OOSP3 TXNL1 HNRNPDL RPL29 PAGR1 RAB6A PACSIN2 HSF2 AP2B1 SLC19A2 TCERG1 PRPF3 ADCY10 RNASET2 DZANK1 KHNYN NCOR1 MED22 RPL37A RIF1 CKS1B YTHDC1 DNAJB9 MAF SAMD4A TNFRSF10D PUM2 UFM1 GPD2 CDH11 PRMT2 RPS16 RPS9 MOB3B SPTAN1 ZNF93 RBP2 TOMM20 UNC5D PLCG2 POLR1D GAB1 SCGB2B2 ZNF827 MTM1 PYROXD1 TRA2B PELO POP1 INSIG2 MKRN2OS REEP3 ZNF513 PPP1R14C AUH RPL3 BNIP3 AKAP12 GPD1L ENO1 CCDC183 CAST WWC1 MCTS1 RPL35 RAB6B ACSS2 RBM45 CERT1 EIF2A SREK1IP1 RRAGD SLC9D1 AFG2A LMBRD1 ZC3H7A SLC25A3 HCFC1R1 PTBP3 AIF1L CCNK CCDC91 PLEKHH2 HECW2 HILPDA LETM2 TMEM91 RPS13 SUCO FAM110B EIF3H SHROOM4 RPL10 CAMKMT RPL13A FAU GRK4 ITPR2 PIM1 ENO2 CPM SLC25A21 TBL1XR1 KHDC4 SH3D19 PHACTR1 FAM120B IFRD1 CASR WAC STARD4 RRAGC HLCS DGCR6 MAL2 EFCAB13 SLC44A5 SPATA12 KCTD16 TCEAL3 FBXO42 RPS3 COPA CSTB RNF215 HDDC3 ASXL1 PIM3 GLIS3 DZIP3 HOXB3 SLC25A6 HHIPL1 PPP1CB MT-ATP6 OST4 WDR43 MAML3 RPL13 PATL1 PTPRG EIF4G3 CDIN1 PFKP TENM3 COPB2 FAM149A SPEF2 PPP2R3A SUN1 RAF1 LSM2 VMP1 NACA DNM3 STK11 AP1M2 RPS5 SCD NPHP4 CCNL1 FBXO10 SARNP IQCH TSPAN9 RPL21 PTTG1 RPL35A NPPB HAGH BAZ2B FLRT3 FIGNL2 BRWD3 CLDND1 VRK2 PEX5L FSIP2 FBXL3 PTER MLLT10 LRRC8D RPL30 RPL22L1 CCDC88C PRKAB2 EPM2A SPESP1 HMGCR H1-0 PFKFB4 STARD7 HELZ DACH1 NOP53 CNOT2 PGK1 FOXK2 HNRNPA1 PLPP1 MAN2A1 MAP2K3 OPTN SERINC5 CDKL1 SLC38A4 TBCK SCMH1 WDR7 L3HYPDH PROSER2 LEKR1 MAD2L2 LDHA MXRA7 BABAM2 B4GALT3 HNRNPA1L3 EIF4B ELP2 ZMIZ1 ARFGAP3 C10orf67 KDM6A RNF170 RPL15 RAB1A AMACR FBXO7 TMEM232 PLPPR1 SEPTIN8 STRADA CCDC142 KLF3 SIPA1L1 TOX CCDC122 PSMB10 HNF4A SLC10A3 SSR3 PGAP1 FAM13A LIG4 RBM33 KDM1A HOXC4 USPL1 ZC3H15 PTCD2 UBA6 TARS1 BCAT1 XKR4 UGT2B7 UQCRB GFRA2 SNRPD2 MFHAS1 TDO2 SHROOM3 SH3BP4 NUP58 ZFP62 RND3 CNIH1 UBA52 TMEM177 RPL27A RPAP2 VMA12 BIRC2 PKM ZNF75A MED23 COX7B SHANK2 MAP3K19 PPME1 EPHA7 SHISA9 VPS25 SPEN IGBP1 ARSD WWOX ZNF407 RPL37 PARS2 TRIM66 MYO1F ANKRD1 FOXN2 VTI1A ITGA9 MXD1 MIS18BP1 FHIP1A ERO1A FAM81A EPHA4 ID1 VWA8 PER1 PLXDC2 PLAG1 MNS1 LMO4 RHOBTB1 YWHAE SLC2A3 TRPC1 PRMT9 ATG16L2 PPFIBP1 TUT7 PPP1R16A TSC22D2 PPCDC SCT MINDY2 RBM7 MT-ATP8 RPL6 RAB11A CCN1 NPM1 NHS CCL28 ARHGEF2 CXCL14 KCNN1 PPM1H SNX19 EDIL3 SORBS2 PON2 ERC2 ERBB4 MT-CO3 PSMD12 TRA2A LAPTM4A MTHFR FDFT1 UBLCP1 MBNL2 ITGAV ARPC5L STC2 ALG9 RHBDL2 POFUT4 CHORDC1 FNDC10 KCNS3 ESRRG TACO1 RPL17 KDM4B H2AC6 PRKCI PRPF39 OXSR1 HABP4 FLNB HDAC8 EFNA5 COBLL1 MYO1B ANKRD30BL ZNF862 ID3 MROH9 ITFG1 ARMCX4 NLGN1 ANP32B CCDC92 RSRC2 PPM1L CDHR3 LAMP2 PARD3B RIT1 POFUT2 MKRN1 RPL18A CNOT8 CHAF1A PIAS1 ANKRD23 DNAH14 MYO1E USP37 SNAPC5 VIPR2 H1-2 NDFIP2 FMO5 RALGPS1 MTMR3 SMNDC1 MDM2 MYOF SEMA3D ARPP19 ABI1 NALF1 KDM3A MORF4L2 CLK1 RACK1 PTK2 CRYM UNC5C RPL18 NCKAP1 TRANK1 RPS6 MIPOL1 OSBPL3 SGCD SLX4IP HSPA1A PPP3CA LRP1B RBPJ C18orf54 GPI ACTB HNRNPC POGLUT1 TECR BTF3 ZNRD2 BBS9 MAP2K1 RAB33B MAK KDM5B HNF1B KMT2E BHLHE40 RICTOR RPL9 NEFL MAP2 TMPRSS9 SEMA3B AGFG1 PPP4R3B MSR1 CCDC30 RPS3A BRF2 BRINP3 UNC50 HYLS1 TTC13 C19orf53 PIP5K1B REC8 GTPBP10 NBDY FGFR2 SLC37A4 C1RL UBAP1 POLR1A SCAF4 SLCO2A1 PAPOLA CRKL POLR2J3 EIF4A3 THSD4 BTG2 KRT10 RCAN2 SEPHS2 NRXN3 CCN2 BTG3 PIK3CB GGA2 PHF14 ACSM6 PRH1 NET1 SPTLC3 OSER1 SRSF12 RPS7 PIK3R3 POGLUT2 RPS27A SEC24B DIPK2A PTRH1 TMEM178A ADAMTS7 PDE4D PARP16 SPON1 RPS4X MSMO1 SPATA17 COPS2 PCK1 KIF27 PLK2 RNLS FADD SLC17A1 MICAL3 HSP90AA1 PRR15L UBE2Q2 CCDC66 RPL22 ASAH2B NUDT13 RPL5 MYO7B POLH ESYT2 SPDYE3 DDX10 RP9 PARD6B TSEN2 RPL26 STRAP PKD2 MT-CO2 ZNF717 MTFP1 BMP1 SNX29 CTNNB1 GFPT1 MRPS24 PHPT1 RPL8 ANP32A PPP3CC RPS20 CNN3 IER5L LRRC42 MYO3A C1orf52 TUBB HIF1A PCBP1 BPTF CYS1 MIF PFDN2 BCAS4 ING1 ZNF12 KATNAL2 CCDC136 RPS29 ZNF527 PRRG1 YWHAB DSCAML1 NCKAP5 TMTC2 ATXN2L HBP1 MRPS30 PAX8
